Paper: PMC8923688
Gene lists read by software from the paper's tables and supplementary files (Rummagene). Names were converted to human gene symbols, whatever the organism studied; row order is not kept.

Column: ijgm-15-2847.nxml--mRNA
Caption: out. The miRNA-mRNA regulatory network was constructed and visualized using Cytoscape software (Figure 5, **Table 3**)  AMI Related miRNA mRNA Regulatory Relationship PairsERMP1IFNLR1SERAC1LAYNLPAR2SULF1LYPLAL1HCFC2FGF2DPY19L3SLC30A7MMP2UBE2FSACSMITFZC3H12CEZH2EDEM3VCLMTMR9SOCS7TMEM68LEPROTL1AMOTARNTL2CPMSGK3ZNF281SLC43A2SPRY1PLXNA2CNNM2FUT4ADH1BHECTD2HOMER2ADAM19GRB10PXDNRAB3IPFBXL7YIPF4FOSL2EFNA1
Genes (44): ADAM19, ADH1B, AMOT, BMAL2, CNNM2, CPM, DPY19L3, EDEM3, EFNA1, ERMP1, EZH2, FBXL7, FGF2, FOSL2, FUT4, GRB10, HCFC2, HECTD2, HOMER2, IFNLR1, LAYN, LEPROTL1, LPAR2, LYPLAL1, MITF, MMP2, MTMR9, PLXNA2, PXDN, RAB3IP, SACS, SERAC1, SGK3, SLC30A7, SLC43A2, SOCS7, SPRY1, SULF1, TMEM68, UBE2F, VCL, YIPF4, ZC3H12C, ZNF281
